Paper: PMC8479164
Gene lists read by software from the paper's tables and supplementary files (Rummagene). Names were converted to human gene symbols, whatever the organism studied; row order is not kept.

Column: DataSheet_1.docx-0-Gene_Name
Caption: Figure 1 (left). We first combined CD8+-T-cells-specific genes and DEGs in PD-1hiCD8+ T cells (**Supplementary Figure 1**)  Click here for additional data file
Genes (31): ACP5 ASPM BARD1 CCNF CD82 CD8A CD8B CENPE CHST12 CKAP2L CLSPN CTLA4 CXCL13 ENTPD1 FUT8 GEM GINS2 HAVCR2 IGFLR1 MT1F MYO7A NAB1 PDCD1 RAD51 SIRPG SMC2 TIGIT TNFRSF9 TOX TTN VCAM1
